Paper: PMC9972984
Gene lists read by software from the paper's tables and supplementary files (Rummagene). Names were converted to human gene symbols, whatever the organism studied; row order is not kept.

Column: fmolb-09-997747.nxml--Genes
Caption: in our local patients. The list of identified cancer driver genes is shown in **Table 5**  List of cancer driver genes analyzed using oncodrive function in maftools. FDR<0.1 indicates the most significantly mutated driver genesKRASACVR2ATP53CNTLNDSCAMFBXW7IGSF3JARID2OCA2PTPRSPIK3CACOL6A3CSMD1IGFN1OTOGLTNRC18APCSCN1AMUC16MUC4
Genes (5): KRAS, TCF7L2, ACVR2A, APC, TP53

Column: fmolb-09-997747.nxml--Gene
Genes (20): FBXW7, IGFN1, SCN1A, COL6A3, IGSF3, TP53, PIK3CA, PTPRS, TNRC18, MUC4, MUC16, DSCAM, OTOGL, OCA2, APC, ACVR2A, CNTLN, CSMD1, KRAS, JARID2
